Paper: PMC12954089 (part 2 of 2)
Source: Rummagene, which extracts columns of genes from supplementary tables. Genes are given as human symbols even where the study used another organism, and not in the table's order.

Column: 44320_2025_186_MOESM4_ESM.xlsx-Gene_Signatures-Gregorieff_YAP_UP
Genes (1151): ABCC1 ABCC2 ABCC3 ABCC5 ABCG2 ABHD12 ABHD14A ABHD14B ABHD2 ABI3 ABL1 ABL2 ABLIM1 ACOT9 ACOX2 ACRBP ACSL1 ACTA1 ACTB ACTG1 ACTN1 ACTN4 ADA ADAM8 ADAMTS15 ADAMTSL4 ADK ADM ADM2 AFDN AGPAT4 AGPS AGRN AGT AGTPBP1 AHCY AJUBA AK4 AKAP13 AKAP5 ALCAM ALDH18A1 ALDH1L2 ALDH3A2 ALG6 ALOX5 ALPG ALS2CL AMACR AMBP AMER1 AMOTL1 AMOTL2 AMPD3 ANGPTL6 ANKRD35 ANLN ANO1 ANO9 ANXA1 ANXA13 ANXA2 ANXA3 ANXA5 ANXA7 ANXA8 AP1S2 AP1S3 APCDD1 APLP1 AQP3 ARC AREG ARF4 ARHGAP21 ARHGAP22 ARHGAP23 ARHGAP29 ARHGAP40 ARHGEF17 ARHGEF18 ARHGEF26 ARHGEF5 ARID3A ARID5A ARL4C ARL6IP5 ARL8A ARMCX1 ARNT2 ARSB ASAH1 ASAP1 ASCC3 ASNS ASPH ATF3 ATF5 ATF7IP ATG16L2 ATG9B ATP10B ATP11A ATP1B1 ATP2B1 ATP6AP2 ATP6V0E2 ATP7B ATP8A1 ATXN10 AVPI1 B2M B4GALT1 BAIAP2 BAIAP2L2 BARX2 BASP1 BAZ1A BCAM BCAR1 BCKDHA BCL11A BCL11B BCL2 BCL2L1 BCL2L15 BCL3 BCL7A BCOR BET1 BEX1 BEX3 BHLHA15 BICD1 BICD2 BICDL1 BLNK BMP2 BMP8A BMP8B BPGM BPNT1 BRCA2 BTC BTG2 BTN1A1 BTN3A3 C8G CACNB3 CALCB CAMK1 CAMSAP2 CAPG CAPN12 CAPN13 CAPN2 CAPN5 CASP1 CASP3 CASTOR2 CAV2 CAVIN1 CAVIN3 CBFA2T3 CBX7 CBX8 CCDC112 CCDC120 CCDC28A CCDC68 CCDC85B CCL20 CCN1 CCN2 CCND1 CCNG2 CCNJL CD276 CD2AP CD38 CD55 CDC42EP3 CDC42SE2 CDC73 CDCA7L CDH16 CDIPT CDKL5 CDKN1A CDKN1C CDON CDX1 CEBPA CEMIP2 CENPP CEP68 CEP78 CFAP36 CFL2 CFTR CGN CGNL1 CHAC1 CHGB CHKA CHMP2B CHRM3 CHRNB1 CHST11 CHST4 CIDEC CISH CLCF1 CLDN4 CLIC1 CLIC3 CLIC4 CLIP1 CLN8 CLTB CLU CLYBL CMC1 CMPK2 CNEP1R1 CNKSR1 CNN2 CNOT12 COQ10B COX7A2 COX7B CRIM1 CRIP2 CRLF3 CRYAB CRYBG2 CRYM CRYZ CSF2RA CSRNP1 CTBS CTSA CTSL CUEDC1 CWH43 CXCL10 CXCL16 CXXC5 CYB5D2 CYP1A1 CYP2W1 CYP4B1 D2HGDH DAB1 DBNDD2 DCBLD2 DCXR DDAH1 DDAH2 DDHD1 DDIT3 DDX60 DECR1 DENND2C DENND5A DENND6B DEPTOR DERL3 DGAT1 DGAT2 DGKA DHCR7 DHRS1 DHRS11 DHX58 DLK2 DNM1 DOCK11 DOK2 DOK7 DRC4 DSG2 DSP DST DTNB DUSP1 DUSP10 DUSP14 DUSP18 DUSP3 DUSP4 DUSP5 DUSP6 DUSP8 DUSP9 DYNC2H1 DYNLT2B DYRK1B ECEL1 EDN1 EDN3 EFHD2 EGFR EGR1 EHD1 EHD2 EHF EID2 EIF2S2 EIF4E3 EIF4EBP1 EML2 EMP1 EMP2 EMP3 ENDOD1 ENO3 ENPP3 ENTPD7 ENTPD8 ENTREP1 EPDR1 EPHA2 EPHA4 EPHB2 EPHB4 EPN3 ERCC1 EREG ERN1 ERO1B ERRFI1 ESYT1 ESYT2 EZR F11R F2RL1 F3 FAABTP FABP3 FABP5 FADS2 FADS3 FAHD2A FAM107B FAM3D FAM43A FAR1 FAS FBXL20 FBXO24 FBXO48 FBXO6 FBXW4 FCHSD2 FERMT1 FEZ2 FGD3 FGFR3 FGFRL1 FHIP1A FHIT FKBP9 FLNB FLOT2 FLRT3 FLT3LG FLVCR2 FOS FOSL1 FOSL2 FOXO4 FRMD4B FRYL FSD1L FUCA1 FUT1 FUT8 FZD6 FZD7 FZD9 GADD45A GADD45B GAREM1 GAS2L3 GCAT GCDH GCH1 GCNT1 GDE1 GDF15 GGT7 GGTA1 GIMAP1 GJB3 GJB4 GLA GLB1L GLCCI1 GLIPR1 GLIS2 GMDS GML GNB5 GNGT2 GOLM1 GOLT1A GPAM GPER1 GPLD1 GPRC5A GPT2 GRAMD1C GRB10 GRB7 GRK5 GSDMD GSN GSTA1 GTPBP2 GUCA2A GYS1 H1-4 H2BC11 H2BC21 H3C3 H4C12 H4C16 H4C3 H4C4 H6PD HACD3 HBEGF HCK HDAC7 HDDC2 HERC6 HIC2 HIVEP2 HK1 HK2 HLCS HMOX1 HPCAL1 HPCAL4 HPSE HS3ST1 HSD17B2 HSH2D HSPA1A HSPA1B HSPA5 HSPBAP1 ID1 ID2 ID3 IDH1 IER3 IER5 IFI27L1 IFI30 IFIT1 IFIT2 IFIT3 IFITM2 IFNGR1 IFNLR1 IFRD1 IFT81 IGF1R IGSF9 IKBIP IL17RB IL1RN IL33 IL3RA IL4I1 ILDR1 ILDR2 IMPACT IMPDH1 INF2 INPP5J INSIG1 INSL3 IRF7 ISG15 ISG20 ISX ITGAM ITGAV ITGB4 ITGB6 ITPRIPL2 JAG2 JAKMIP1 JDP2 JUN JUNB JUND KANK2 KAZN KCTD10 KCTD11 KCTD3 KCTD9 KDM3B KDSR KIF3A KIFC3 KLF4 KLF6 KLHDC9 KLHL13 KLHL17 KLHL8 KLRG2 KREMEN2 KRT14 KRT16 KRT17 KRT18 KRT19 KRT23 KRT7 KRT8 KRT80 KRT9 KYAT1 LAMA3 LAMA5 LAMB2 LAMB3 LAMC1 LAMC2 LARGE1 LARS2 LATS2 LCLAT1 LDHD LGALS2 LGALS3 LHFPL2 LIMK1 LITAF LMO4 LMO7 LONRF3 LPAR5 LPCAT4 LPGAT1 LPIN1 LRFN4 LRRC26 LRRC51 LRRC56 LRRC58 LRRC8E LRRFIP1 LRRTM2 LUZP1 LY6D LY6S LYNX1 MACF1 MAFF MAFK MAMLD1 MAN2B2 MANSC1 MAP4K2 MAP6 MAPK11 MAPRE3 MARK4 MAST3 MATK MATN2 MBOAT1 MBP MCAM MDFI MED13 METRNL MGAT4C MIDN MINDY3 MLEC MMP14 MMP24 MMP7 MORN2 MOSPD2 MPC2 MPZL1 MPZL3 MRAS MRC1 MROH2A MRPL34 MS4A10 MSLN MSRA MTAP MTERF2 MTHFD2 MTHFR MTMR10 MTX3 MUCL3 MVP MX2 MXD1 MYADM MYCBPAP MYCN MYH14 MYH9 MYL6B MYO15B MYO1C MYO1E MYO1H MYOF NBEA NBL1 NCEH1 NCOA3 NDST1 NECTIN2 NEDD4L NEIL3 NEK8 NETO2 NEU1 NFIL3 NFKB2 NIBAN1 NID1 NIPAL1 NIT2 NKX6-3 NLRC4 NME3 NMRAL1 NNT NOCT NOS2 NPC1L1 NPFF NPNT NR1D2 NR1I4 NR3C2 NR4A1 NRGN NRIP3 NSF NT5C2 NT5E NUDT12 NUDT17 NXNL2 NXPE3 OAS2 OAS3 OASL OCM OMP OSBPL3 OSBPL5 OSGEPL1 OTUD1 OTUD7B P2RX2 P2RY2 P2RY6 PACSIN2 PACSIN3 PAG1 PAK2 PAK6 PALLD PALM2AKAP2 PAM PAQR8 PARD6B PARM1 PARP12 PARVA PBX4 PCMTD2 PCOLCE PCP2 PCSK1 PCSK6 PCYT1A PDE3A PDGFB PDLIM2 PDLIM7 PDP1 PDZK1 PDZK1IP1 PEAR1 PEX1 PFKFB3 PGAM2 PGAP1 PGAP2 PGBD1 PHF19 PHLDA1 PHLDA2 PHLDB1 PHLDB2 PHLDB3 PHLPP2 PIAS3 PIEZO1 PIK3CB PIK3R1 PIM1 PIM3 PIP5K1A PKIG PKP3 PKP4 PLA2G15 PLAT PLAU PLAUR PLCD1 PLCD3 PLCXD2 PLD2 PLEC PLEKHF1 PLEKHF2 PLEKHG2 PLEKHG3 PLEKHH3 PLK2 PMAIP1 PMEL PMEPA1 PMP22 PNKD PODXL POLD4 POLG2 PORCN PPARG PPFIBP1 PPFIBP2 PPL PPP1R12A PPP1R13L PPP1R15A PPP1R2 PPP1R9A PPT1 PREPL PRKAG2 PRKCD PRKCE PRKCI PRKX PRMT2 PRND PRPS2 PRR13 PRRG4 PRSS23 PRSS41 PSAT1 PSCA PSMB10 PTAR1 PTER PTGR1 PTPN12 PTPN14 PTPN21 PTPN23 PTPN9 PTPRD PTPRJ PTPRR PTPRT PTRH1 PVR PWWP2B PXMP2 PYCR1 PYGL RAB23 RAB31 RAB8B RABGAP1L RABGEF1 RAC3 RAD54B RAI14 RAP2B RAPGEF2 RAPH1 RASGEF1B RASGRF2 RASGRP4 RASL11A RASL11B RASSF1 RASSF8 RBMS1 RBPMS RCBTB1 RCCD1 RDH10 RDM1 REEP6 RFLNB RGS13 RHBDD1 RHBDF1 RHOB RHOD RHOF RHOV RHPN2 RIGI RIN1 RIN3 RIPK3 RIPOR1 RMDN2 RND1 RNF13 RNF167 RNF19A RNF208 RNF213 RNF39 RNF43 RNH1 ROPN1L RPA3 RPS18 RPS28 RPS4Y2 RRAD RRAS RRAS2 RSAD1 RSAD2 RTP4 RUNX1 RUSC2 RXRA RYK S100A10 S100A11 S100A14 S100A16 S100A4 S100A6 S1PR2 SACK1H SAMD9L SASH1 SAT1 SAXO6 SBNO2 SCAMP1 SCD SCG2 SCNN1A SCRN2 SDC2 SDCBP2 SDHD SDSL SEMA3B SEMA3C SEMA4G SEMA6A SERPINB5 SERPINB9 SERTAD1 SERTAD4 SESN3 SEZ6L2 SFN SFXN3 SGCB SGK2 SGTB SH2D7 SH3BGRL SH3BP4 SH3BP5 SH3PXD2A SH3RF2 SH3TC1 SH3TC2 SHB SHMT1 SIGLEC5 SIK3 SLAMF9 SLC10A2 SLC12A4 SLC12A7 SLC16A13 SLC16A6 SLC22A23 SLC22A4 SLC23A3 SLC25A24 SLC25A33 SLC25A36 SLC25A4 SLC25A43 SLC25A44 SLC25A48 SLC26A11 SLC27A4 SLC30A1 SLC31A2 SLC35A3 SLC35E4 SLC35G1 SLC39A13 SLC40A1 SLC44A2 SLC44A4 SLC45A3 SLC4A11 SLC5A5 SLC5A6 SLC6A14 SLC7A11 SLC7A3 SLC7A4 SLC7A5 SLC7A9 SLC9A2 SLC9A4 SLC9A5 SLCO2A1 SLX1B SMAD7 SMPDL3A SMTNL2 SMURF1 SNTA1 SNX20 SOAT1 SOCS5 SORBS2 SPIB SPIRE1 SPON1 SPRR1A SPRR2B SPSB2 SQSTM1 SSH1 ST3GAL1 ST3GAL6 STAP2 STBD1 STC2 STEAP1 STEAP2 STK10 STK32C STMN1 STN1 STON1 STRN3 STX11 STX17 STX1A SULT1C2 SUOX SUPT3H SUSD1 SUSD2 SYCP3 SYDE1 SYDE2 SYNPO2L SYT12 SYT16 SYT8 SYTL5 TACC2 TADA3 TAGLN2 TAMALIN TANC1 TAX1BP3 TBC1D14 TBC1D2 TBC1D4 TBX3 TCAF2 TCEAL7 TCF4 TCF7 TCHH TEAD1 TEAD4 TEC TENT5B TES TFRC TGFBR2 TGM1 THBS1 THNSL1 TIAM1 TIMP2 TIPARP TIPE1 TJP1 TLE6 TLN1 TLN2 TLNRD1 TM4SF1 TM4SF4 TMC7 TMEM125 TMEM140 TMEM163 TMEM237 TMEM42 TMEM43 TMEM62 TMEM89 TMEM97 TMSB10 TMSB4X TMT1B TMTC2 TNFAIP1 TNFAIP3 TNFRSF10B TNFRSF11A TNFRSF12A TNFRSF19 TNFRSF21 TNK2 TOMM40L TOR1AIP1 TOX3 TPM1 TPM2 TPM3 TPM4 TPPP TPST2 TRAF4 TRAK1 TREX2 TRIB1 TRIB3 TRIM15 TRIM16 TRIM2 TRIM40 TRIM46 TRIP6 TRMT10A TRPM5 TRPM6 TSC22D2 TSLIG3C TSPAN4 TSPAN6 TSPAN9 TSPYL2 TTC22 TTC23 TTC39A TTLL1 TTLL7 TUBB2A TUFT1 TULP2 TXNDC5 TYMP UAP1L1 UBASH3B UBE3D UBTD2 ULK1 UNC13D UNC5B UPB1 UPK1B UPP1 UQCR11 UQCRH UROD USP18 USP46 USP49 UXT VANGL1 VDAC2 VEZT VGLL3 VNN1 VOPP1 VPS13D VSTM2L VTI1B WBP1 WDR47 WEE1 WFDC2 WIPI1 WLS WNT7A WSB2 WTIP WWC1 WWC2 WWTR1 XAF1 XK XKR9 XPNPEP2 YAP1 YIPF1 ZBP1 ZBTB37 ZBTB38 ZCCHC10 ZFAND1 ZFAND2A ZFP37 ZFP57 ZMYND15 ZNF394 ZNF431 ZNF568 ZSCAN20

Column: 44320_2025_186_MOESM4_ESM.xlsx-Gene_Signatures-Uhlitz_TC1
Genes (460): ABCE1 ACAT2 ACTB ACTG1 ACTN1 ACTR2 ADD3 AGO2 ALDH1B1 ANLN ANP32B ANP32E APEX1 ARGLU1 ARHGAP11A ASCL2 ASF1B ASPM ATAD2 ATAD5 ATP5MC1 ATP5MC2 ATP6AP2 ATRX AURKB BDP1 BEX3 BIRC5 BRCA1 BRCA2 BRI3BP BTF3 BUB1 BUB3 C1QBP C21orf58 CACYBP CBX3 CBX5 CCDC167 CCDC34 CCNB1 CCNB2 CCND1 CCND2 CCNI CCT2 CD24 CD320 CD44 CD81 CD9 CD99 CDC20 CDCA7 CDCA8 CDK1 CDK6 CDKN3 CDT1 CEBPZ CENPE CENPF CENPH CENPK CENPM CENPU CENPW CEP55 CEP78 CERS6 CHD4 CIP2A CKAP2 CKAP4 CKAP5 CKS1B CKS2 CLSPN CMSS1 CNN3 COMMD6 COTL1 COXFA4 CPAP CRTAP CRYBG1 CTBP2 CXCL3 CYB5A DBF4 DBI DDX18 DDX21 DDX39A DEK DIAPH1 DIAPH3 DKC1 DLGAP5 DNMT1 DPEP1 DSP DSTN DTYMK DUT DYNC2I2 DYNLL1 ECT2 EEF1A1 EEF1B2 EHF EIF2AK2 EIF2S2 EIF2S3 EIF3E EIF3F EIF3L EMP2 ENC1 ENO1 EPHB2 EPHB3 EREG ESD ETS2 EZH2 FABP5 FAM111B FANCI FBL FDFT1 FDPS FERMT1 FN1 FOXM1 FTL GADD45GIP1 GAPDH GCHFR GDF15 GGCT GGH GINS2 GMNN GOLIM4 GPX2 GSTO1 GSTP1 GTF3A GTSE1 H1-5 H2AX H2AZ1 H2AZ2 H4C3 HACD3 HADH HELLS HES6 HMGA1 HMGB1 HMGB2 HMGB3 HMGCS1 HMGN1 HMGN3 HMMR HNRNPA1 HNRNPA2B1 HNRNPDL HNRNPH1 HNRNPU HSP90AA1 HSP90AB1 HSP90B1 HSPA5 HSPA8 HSPD1 HSPE1 HSPH1 IFITM3 IGF2BP1 IGFBP2 IMPDH2 INSIG1 IRF2BP2 ITGA6 KIF11 KIF20B KIF4A KNOP1 KRTCAP3 LAMP1 LAPTM4B LBR LCN15 LCN2 LDHA LDHB LEFTY1 LIG1 LIMS1 LMAN1 LMNB1 LRRC75A LSM5 LYAR LYZ MACC1 MACROH2A1 MAD2L1 MAT2A MCM2 MCM3 MCM4 MCM5 MCM6 MCM7 MCM8 MDN1 MET METAP2 MGST2 MIS18BP1 MKI67 MLEC MRE11 MRPL18 MSH6 MTDH MTHFD2 MTIF3 MYB MYBL2 MYC NCAPD2 NCAPG NCAPG2 NDUFAF2 NFE2L3 NHP2 NOC3L NOP58 NOTCH1 NPM1 NSA2 NSD2 NUCKS1 NUCLEOLIN NUDT1 NUSAP1 ODC1 OLFM4 ORC6 OSTC PABPC1 PAFAH1B3 PARP1 PAXX PBK PC PCCA PCM1 PDIA3 PDIA4 PDIA6 PEBP1 PERP PFN1 PGK1 PGRMC1 PHGDH PHLDA2 PKM PKP2 PLCB4 PLK1 PLP2 PNN POLQ POLR1G POMP PPA1 PPIB PPIF PPIG PPP1R14B PPP1R1B PRDX1 PRDX4 PRDX5 PRKDC PRPF38B PRRC2B PRSS56 PSIP1 PSMA7 PTMA PTMS PTTG1 PUM3 PUS7L QPRT RACK1 RAD21 RAD51AP1 RAN RANBP1 RANBP2 RARRES2 RBM28 RCN1 REG1A REXO2 RFC1 RIF1 RMI2 RNF43 RPA3 RPIA RPL10 RPL10A RPL12 RPL13 RPL13A RPL14 RPL18A RPL19 RPL21 RPL22 RPL22L1 RPL23 RPL23A RPL24 RPL27 RPL28 RPL3 RPL30 RPL31 RPL32 RPL34 RPL35A RPL36 RPL36A RPL37 RPL39 RPL4 RPL5 RPL6 RPL7 RPL7A RPL9 RPLP0 RPLP1 RPN2 RPS10 RPS12 RPS13 RPS14 RPS15A RPS16 RPS18 RPS19 RPS2 RPS20 RPS21 RPS23 RPS24 RPS25 RPS27 RPS27A RPS3 RPS3A RPS4X RPS5 RPS6 RPS7 RPS8 RPS9 RPSA RRM1 RSL1D1 RSL24D1 S100A11 SAP18 SAPCD2 SCD SCML1 SEC61B SET SGO2 SKA2 SLBP SLC12A2 SLC25A5 SLC38A1 SMARCC1 SMC1A SMC2 SMC3 SMC4 SMS SNRNP25 SNRPD1 SNRPF SOX9 SRM SRSF2 SRSF7 SSB SSR3 STRBP SUB1 SUPT16H SYAP1 SYNE2 SYPL1 TACC3 TCOF1 TFF2 TGFBI TK1 TKT TMEM123 TMEM97 TMPO TMSB10 TOMM20 TOP2A TPM3 TPM4 TPR TPX2 TRIM2 TRMT112 TSPAN6 TTC3 TTF2 TUBA1B TUBB TUBB4B TXN TYMS UBA2 UBE2C UBE2S UBE2T UQCRH USP1 VIL1 VMP1 WDR43 XRCC2 YBX1 YBX3 YWHAB YWHAH ZNF703 ZWINT

Column: 44320_2025_186_MOESM4_ESM.xlsx-Gene_Signatures-Uhlitz_TC4
Genes (528): ABHD2 ABRACL ACSL5 ACTB ACTG1 ACTN1 ACTR2 ACTR3 ADD3 ADGRG1 ADIRF AGO2 ANAPC16 ANKRD10 ANP32B ANXA1 ANXA11 ANXA2 ANXA3 ANXA4 ANXA5 APEX1 APP AQP5 AREG ARMCX3 ARPC2 ARPC3 ASCL2 ASS1 ATF3 ATP1B1 ATP5MC1 ATP5MC2 ATP6AP2 ATP6V1F ATP6V1G1 ATP9A ATRX AZGP1 B4GALT5 BACE2 BAIAP2L1 BHLHE40 BMP4 BMP7 BTF3 BZW1 C1QBP C4BPB CACYBP CAMLG CAP1 CAPG CBX3 CCDC6 CCDC85B CCL20 CCND1 CCNI CCT2 CD24 CD44 CD47 CD55 CD63 CD81 CD9 CD99 CDH1 CDH17 CDK6 CDKN2A CEACAM6 CEBPB CEBPD CEMIP CERS6 CLDN1 CLDN2 CLDN4 CLIC3 CMTM6 CNN2 CNN3 COL17A1 COL6A1 COMMD6 COXFA4 COXFA4L2 CPNE3 CSTB CTBP2 CTSE CTSH CXCL1 CXCL16 CXCL2 CXCL3 CXCL8 CXXC5 CYB5A CYB5B DBI DCBLD2 DDIT4 DDR1 DDX18 DDX21 DEK DIAPH1 DKC1 DMBT1 DNTTIP1 DPEP1 DPYSL2 DSG2 DSP DSTN DUOX2 DUOXA2 DUSP4 DYNLL1 ECM1 EDN1 EEF1A1 EEF1B2 EFNB2 EGR3 EIF1 EIF2AK2 EIF2S2 EIF2S3 EIF3E EIF3F EIF3L ELF1 ELOB EMP1 ENC1 ENO1 EPB41L1 EPB41L2 EPCAM EPHA2 EPS8 EREG ERO1A ESD ETS2 EZR F3 FAT1 FBL FDFT1 FDPS FERMT1 FGFBP1 FHL2 FIBCD1 FKBP9 FLT3LG FN1 FNDC3B FOXO3 FOXQ1 FTH1 FTL FXYD5 GADD45GIP1 GALNT6 GAPDH GDF15 GFPT1 GGCT GGH GPR160 GPRC5A GPX2 GSTO1 GSTP1 GTF3A H3-3B HACD3 HBEGF HEPH HLA-A HLA-E HMGA1 HMGB1 HMGCS1 HMGN1 HSP90AA1 HSP90AB1 HSP90B1 HSPA1B HSPA5 HSPA6 HSPA8 HSPB1 HSPD1 HSPE1 HSPH1 ICA1 IER3 IFI6 IFITM3 IGFBP2 IGFBP3 IMPDH2 INSIG1 IRF2BP2 IRS2 ITGA2 ITGA6 ITGB1 JPT1 JUP KCNK1 KLF5 KLK10 KLK6 KRAS KRT17 KRT18 KRT19 KRT23 KRT6B KRT8 KRT80 KRTCAP3 LAMA3 LAMB3 LAMC2 LAMP1 LAPTM4A LAPTM4B LCN15 LCN2 LDHA LDHB LGMN LIMS1 LMAN1 LMO7 LRRC75A LSM5 LYZ MACC1 MACROH2A1 MAL2 MAP1LC3B MARCKSL1 MDK MET METTL9 MGAT5 MGST2 MGST3 MIMS2 MLEC MMP7 MRPL18 MSLN MSMO1 MTDH MTIF3 MTPN MUC13 MYC MYCBP2 MYL12A MYL12B MYO6 NCOA7 NDFIP2 NDRG1 NDUFAF2 NEBL NEU1 NFE2L3 NHP2 NKD1 NOP58 NPM1 NPTX2 NSA2 NUCKS1 NUCLEOLIN OCIAD2 ODC1 OLFM4 OSTC P4HA1 PABPC1 PAM PCCA PDIA3 PDIA4 PDIA6 PDZK1IP1 PEBP1 PERP PFN1 PGK1 PGRMC1 PHLDA1 PHLDA2 PI3 PITX1 PKM PLAAT3 PLCB4 PLP2 PLPP2 PMAIP1 PMEPA1 PNRC1 POLR1H POMP PON2 PPA1 PPIB PPIG PPP1R14B PPP1R2 PRDX1 PRDX4 PRDX5 PRELID3B PRKDC PROX1 PRSS22 PSAP PSMA7 PSMB9 PTMA PTMS PTPN12 PYCARD QPRT RAB11FIP1 RAB25 RAC1 RACK1 RAD21 RAMP1 RAN RANBP1 RANBP2 RCN1 REG4 REXO2 RHOB RND3 RNF43 RPL10 RPL10A RPL12 RPL13 RPL13A RPL14 RPL18A RPL19 RPL21 RPL22 RPL22L1 RPL23 RPL23A RPL24 RPL27 RPL28 RPL3 RPL30 RPL31 RPL32 RPL34 RPL35A RPL36 RPL36A RPL37 RPL39 RPL4 RPL5 RPL6 RPL7 RPL7A RPL9 RPLP0 RPLP1 RPN2 RPS10 RPS12 RPS13 RPS14 RPS15A RPS16 RPS18 RPS19 RPS2 RPS20 RPS21 RPS23 RPS24 RPS25 RPS27 RPS27A RPS3 RPS3A RPS4X RPS5 RPS6 RPS7 RPS8 RPS9 RPSA RSL1D1 RSL24D1 RTN4 S100A10 S100A11 S100A13 S100A14 S100A16 S100A4 S100A6 S100A9 S100P SAA1 SAP18 SAT1 SCD SDC4 SDCBP SEC61B SERP1 SERPINB1 SERPINB5 SESTD1 SET SLC12A2 SLC25A5 SLC2A1 SLC38A1 SLC40A1 SLC7A11 SLPI SMARCC1 SMS SNRPD1 SNRPF SNX3 SNX9 SOD3 SORL1 SOX4 SOX9 SPCS1 SPCS2 SPRY2 SPTAN1 SPTBN1 SQLE SQSTM1 SSB SSR3 SSR4 SUB1 SULF2 SYAP1 SYPL1 TACSTD2 TCEA1 TESC TFF1 TFF2 TGFBI TGFBR2 TGM2 TIMP1 TIMP3 TKT TM4SF1 TMBIM1 TMEM106B TMEM123 TMEM176B TMEM181 TMEM45B TMPRSS4 TMSB10 TMSB4X TNFAIP2 TNFRSF12A TOB1 TOMM20 TPM3 TPM4 TRAM1 TRIB1 TRIB3 TRIM2 TRIM29 TRMT112 TSC22D1 TSPAN6 TSPAN8 TSPO TTC3 TUBB TXN UBC UBE2H UQCRH VEGFA VIL1 VSNL1 WDR43 YBX1 YBX3 YWHAB ZBTB20 ZC3H13 ZFP36L1 ZKSCAN1 ZNF292 ZNF703 ZYX
